Gene lists read by software from the paper's tables and supplementary files (Rummagene). Names were converted to human gene symbols, whatever the organism studied; row order is not kept.

Genes (14): CPSF3, LSM4, POLR2K, PPIE, PPIH, PUF60, RBM11, RSRC1, RTCB, SNRNP25, SNRPB, THOC3, THOC7, TXNL4A
Column: v1.xml-Table_1-Unnamed_0

Paper: PMC8809109
